Source: Rummagene, which extracts columns of genes from supplementary tables. Genes are given as human symbols even where the study used another organism, and not in the table's order.

Genes (26): WSB2, SSR4, H3-3B, DDX5, TMSB4X, TPI1, FOXA3, GJA1, MFAP2, CDK11A, SUB1, ATP6V0D2, SERPINA1, EEF1G, THAP5, RAP1B, MRRF, PURB, NACA, GNB1, RPS7, PIP4K2A, SRSF3, ANKRA2, FREM1, RERE
Column: main.nxml--Gene
Caption: the genes, some but not all of the comparisons were found to be significant (**Table 3**)  Comparative gene expression between zones of growth cartilage: separate P values for early and late specimensGeneGenes up-regulated in the hypertrophic zone:ATP6V0D2BAK1DDX5GNB1PIP4K2ARAP1BRPS7SRSF3SUB1TMSB4TPI1WSB2Genes down-regulated in the hypertrophic zone:FOXA3SERPINA1

Genes (14): SRSF3, GNB1, DDX5, FOXA3, RAP1B, BAK1, WSB2, ATP6V0D2, TMSB4X, SUB1, SERPINA1, TPI1, RPS7, PIP4K2A
Column: main.nxml--Unnamed_0

Paper: PMC5647522
